Paper: PMC3002260
Source: Rummagene, which extracts columns of genes from supplementary tables. Genes are given as human symbols even where the study used another organism, and not in the table's order.

Column: v1.xml-Table_1-Grouping
Genes (8): C6, C3, C4A, C5, C9, C12orf57, C7, C2
